Paper: PMC11436782
Gene lists read by software from the paper's tables and supplementary files (Rummagene). Names were converted to human gene symbols, whatever the organism studied; row order is not kept.

Column: 41467_2024_52440_MOESM6_ESM.xlsx-Sheet1-Supplementary_Data_3_List_of_cycling_genes_and_housekeeping_genes
Genes (259): ABL1, ANAPC1, ANAPC10, ANAPC11, ANAPC13, ANAPC2, ANAPC4, ANAPC5, ANAPC7, ANLN, ANP32E, ASF1B, ASPM, ATAD2, ATM, ATR, AURKA, AURKB, BIRC5, BLM, BRIP1, BUB1, BUB1B, BUB3, CASP8AP2, CBX5, CCNA1, CCNA2, CCNB1, CCNB2, CCNB3, CCND1, CCND2, CCND3, CCNE1, CCNE2, CCNH, CDC14A, CDC14B, CDC16, CDC20, CDC23, CDC25A, CDC25B, CDC25C, CDC26, CDC27, CDC45, CDC6, CDC7, CDCA2, CDCA3, CDCA5, CDCA7, CDCA8, CDK1, CDK2, CDK4, CDK6, CDK7, CDKN1A, CDKN1B, CDKN1C, CDKN2A, CDKN2B, CDKN2C, CDKN2D, CDKN3, CENPA, CENPE, CENPF, CENPM, CENPU, CENPW, CHAF1B, CHEK1, CHEK2, CKAP2, CKAP2L, CKAP5, CKS1B, CKS2, CLSPN, CREBBP, CTCF, CUL1, DBF4, DEK, DHFR, DLGAP5, DNMT1, DSCC1, DSN1, DTL, DTYMK, DYNC2I2, E2F1, E2F2, E2F3, E2F4, E2F5, E2F8, ECT2, EP300, ESPL1, EXO1, EZH2, FABP5, FANCI, FEN1, FZR1, G2E3, GADD45A, GADD45B, GADD45G, GAS2L3, GINS2, GMNN, GSK3B, GTSE1, H2AZ1, HAT1, HDAC1, HDAC2, HELLS, HJURP, HMGB1, HMGB2, HMMR, JPT1, KIF11, KIF20B, KIF22, KIF23, KIF2C, KIFC1, KPNA2, LBR, LMNB1, MAD1L1, MAD2L1, MAD2L2, MCM2, MCM3, MCM4, MCM5, MCM6, MCM7, MDM2, MKI67, MND1, MSH2, MYC, NASP, NCAPD2, NDC80, NEK2, NEMP1, NUDT1, NUF2, NUSAP1, OIP5, ORC1, ORC2, ORC3, ORC4, ORC5, ORC6, PBK, PCLAF, PCNA, PHF19, PIMREG, PKMYT1, PLK1, POLA1, POLA2, POLD3, PRIM1, PRKDC, PSRC1, PTTG1, PTTG2, RACGAP1, RAD21, RAD51, RAD51AP1, RANBP1, RANGAP1, RB1, RBL1, RBL2, RBX1, RFC2, RFC3, RFC4, RFC5, RNASEH2A, RPA2, RPL39L, RRM1, RRM2, SAE1, SDF2L1, SFN, SHCBP1, SKP1, SKP2, SLBP, SMAD2, SMAD3, SMAD4, SMC1A, SMC1B, SMC3, SMC4, SNRNP25, STAG1, STAG2, TACC3, TCF19, TFDP1, TFDP2, TGFB1, TGFB2, TGFB3, TIMELESS, TIPIN, TK1, TMPO, TOP2A, TP53, TPX2, TROAP, TTK, TUBA1B, TUBB4B, TUBB6, TUBG1, TYMS, UBE2C, UBE2T, UBR7, UHRF1, UNG, USP1, VRK1, WDR76, WEE1, WEE2, YWHAB, YWHAE, YWHAG, YWHAH, YWHAQ, YWHAZ, ZBTB17, ZWILCH, ZWINT

Column: 41467_2024_52440_MOESM6_ESM.xlsx-Sheet1-Unnamed_2
Genes (97): ACTB, B2M, HNRNPLL, HPRT1, PPIA, PRPS1, PRPS1L1, PRPS2, PRPSAP1, PRPSAP2, PSMB2, PSMB4, RPL10, RPL10A, RPL10L, RPL11, RPL12, RPL13, RPL14, RPL15, RPL17, RPL18, RPL19, RPL21, RPL22, RPL22L1, RPL23, RPL24, RPL26, RPL27, RPL28, RPL29, RPL3, RPL30, RPL32, RPL34, RPL35, RPL36, RPL37, RPL38, RPL39, RPL39L, RPL3L, RPL4, RPL41, RPL5, RPL6, RPL7, RPL7A, RPL7L1, RPL8, RPL9, RPLP0, RPLP1, RPLP2, RPS10, RPS11, RPS12, RPS13, RPS14, RPS15, RPS15A, RPS16, RPS17, RPS18, RPS19, RPS20, RPS21, RPS24, RPS25, RPS26, RPS27, RPS27A, RPS27L, RPS28, RPS29, RPS3, RPS3A, RPS4X, RPS5, RPS6, RPS6KA1, RPS6KA2, RPS6KA3, RPS6KA4, RPS6KA5, RPS6KA6, RPS6KB1, RPS6KB2, RPS6KC1, RPS6KL1, RPS7, RPS8, RPS9, RPSA, TRPS1, UBB

Column: 41467_2024_52440_MOESM8_ESM.xlsx-Fig_S19c-gene
Genes (145): ACSS1, ADH5, AMPD2, APMAP, ARL14EP, AZI2, BCL2L15, BRMS1L, CARD19, CCNK, CDH13, CENPP, CEP128, CHMP2B, CIBAR1, CMC1, CNGB3, CNKSR3, CNPY4, COPS6, CSTF1, CTDSPL, CTTNBP2NL, CYB561D1, DDX20, DDX27, DENND1A, DEPTOR, DPY19L1, EFR3A, EMC2, ERCC8, FA2H, FAM3C, FBXO4, FBXO43, FCMR, GET1, GSTM4, GTF2A1, HINT3, HSD17B7, IMMP2L, IMP3, IPPK, IQSEC1, KALRN, KCND3, KCNG1, KCTD3, LAMTOR4, LAMTOR5, LCA5L, LRP12, LRRC15, LRRFIP2, LSG1, LYPLAL1, MATN2, MKRN2, MLH1, MLKL, MLLT11, MOCS3, MPHOSPH6, MPI, MTBP, MTCL1, MTERF3, MTSS1, MUC13, NACA2, NCOA7, NDRG1, NEIL1, NOS1AP, NSMCE2, NUDCD1, NUDT7, OAZ3, PDP1, PPCDC, PRMT2IP, PSMD4, PTPN1, PTPN22, PTPRG, RAB12, RAB5A, RAP1GDS1, RBM15, RBM38, RBM45, RIMOC1, RIPK2, RNF139, RTF2, SALL2, SCAMP2, SCAMP5, SDC2, SETD3, SETMAR, SH3BGR, SLC2A13, SLC7A13, SNUPN, SNX31, SNX33, SPAG1, SPATA17, ST3GAL1, STRBP, SUMF1, TAF6, TDRKH, THEM4, TMEM40, TMEM67, TOM1L1, TRMT11, TSPAN5, TTC33, TYW2, UAP1, UMPS, UQCRB, VPS72, WASHC5, WDR72, WNK2, XXYLT1, ZBED8L, ZCWPW1, ZKSCAN5, ZNF148, ZNF484, ZNF572, ZNF592, ZNF687, ZNF789, ZNFX1, ZSCAN2, ZSCAN21, ZSWIM6
